Paper: PMC13740644 (part 2 of 2)
Source: Rummagene, which extracts columns of genes from supplementary tables. Genes are given as human symbols even where the study used another organism, and not in the table's order.

Column: ab-250962-Supplementary-5.pdf-19-OXA1L
Genes (181): ABHD12, ACADL, ACADSB, ACOT8, AK4, ALDH1A3, ANKMY2, ANKZF1, APOOL, ARHGAP21, ARPIN, ARPP19, ATG4B, AUP1, BAG1, BAG5, BCAS3, BCL2L13, BCL9L, BIRC2, BLM, BPGM, CASP4, CC2D1B, CCDC186, CCNB1, CDC123, CDC16, CHAF1B, CHMP4A, CHN2, CLPTM1, COASY, COMMD4, CRIM1, CRTC2, CRYL1, CTIF, CTU2, CXADR, CYP51A1, DAB2IP, DICER1, DMAP1, DNAJB12, DNAJC1, EEF1E1, EIF2D, EMC2, FAHD1, FAHD2A, FBXO30, FBXO38, FKBP1A, GLTPD2, GTPBP10, GYG2, HDAC3, IBTK, INPP4A, INTS12, INTS13, IRF2BPL, ISYNA1, ITGB5, ITPA, ITPRIP, KIRREL1, LACTB2, LPGAT1, LRCH1, MAGED1, MAGOH, MAN1A2, MAN1B1, MAVS, MBOAT7, MECP2, MED15, MED16, MED4, MOB4, MOCS3, MORF4L1, MORF4L2, MPHOSPH10, MPST, MRPL3, MRPL46, MRPL47, MRPS30, MRRF, MT-CO2, MTCH1, MYD88, NAGK, NCBP2, NCKAP5L, NDUFB10, NELFA, NGLY1, NIP7, NLRX1, NOAZFP, NSMAF, NT5DC1, NTN4, OSBPL2, OSGEP, PAAF1, PARG, PCF11, PDCD5, PDCD6, PEX14, PFN2, PHF10, PKN1, PLD3, POLR3B, PON2, PPIL1, PTGES3, PTPRK, PYM1, RAB3D, RABEPK, RALB, RALGPS2, RBKS, RIOK1, RNF2, RPIA, S100A4, SASS6, SBF1, SCAF1, SDC1, SDF2, SERPING1, SIRAL1, SLU7, SMC5, SNAP23, SNX3, SRFBP1, SSR1, SSR4, ST3GAL4, SYNJ1, TATDN1, TBC1D10A, TIMCC, TMED8, TMEM115, TMEM263, TNFRSF10A, TOP3B, TPD52L2, TRAPPC9, TSN, TTC5, TXN2, UBAP1, UBE2M, UBXN6, UNC119B, USP25, VAMP3, VCAN, VPS25, VPS26B, VPS37C, WDR35, XIAP, XPC, YES1, YJU2, ZMAT2, ZMYM4, ZNF451

Column: ab-250962-Supplementary-5.pdf-20-SRP19
Genes (186): ABRAXAS2, ACBD5, ACOT2, ADPRH, AIDA, AKAP8, AKTIP, AMZ2, ANKS1A, ANO10, ARHGAP42, ARK2N, ARL6, ARL6IP5, ARMC1, ASAH1, ATF1, ATG2B, ATG5, ATP2C1, ATP5IF1, ATP7A, BCL9, BCS1L, BPHL, BRAP, BSDC1, BUD31, CASC3, CASKIN2, CBFB, CBR4, CDC50A, CDK7, CEP97, CFAP298, CFI, CHKB, CHUK, CISD2, CLN5, CNOT11, COMMD9, CRISPLD2, CTHRC1, CTSV, CYP1B1, DCTN3, DDX51, DGKA, DMWD, DNAJA4, DNAL1, DPH5, EDEM3, EIF1AD, EIF4E, EML3, EMSY, ERCC2, EXOSC9, FAR1, FDFT1, FHIP2B, FOSL2, GABARAPL2, GADD45GIP1, GAMT, GAN, GCLM, GDAP2, GPCPD1, GPD1L, GPX8, GYS1, HAGH, HMGN3, HPS5, IL1RAP, IRAK4, IRF2BP1, JAK1, KIFAP3, KRIT1, LIMCH1, LRCH4, LYPLA2, MAGI3, MAPK8, MAST4, MCRIP1, MFN2, MGAT1, MICOS13, MPI, MRPL13, MRPL24, MRPL48, MRPS18C, MTX1, NARS2, NDUFB9, NFAT5, NHLRC3, NHSL1, NOP9, NR3C1, NSA2, NSUN5, NUMBL, ORC4, PARP4, PEG10, PEX1, PI4KB, PIGK, PIN4, POLR1F, PPCS, PPIC, PPIL3, PPP2R5A, PREB, PRMT9, PSMB2, PSMD8, PSMG3, PTAR1, PTPN14, PYCARD, QTRT2, RAB9A, RALGAPB, RAP2C, RARS2, RBM5, RBM8A, RDH13, RFTN1, RINT1, RNF123, RNF13, ROR2, RPL22, RPLP2, RPS19BP1, RPS20, RPS27, RPS6KB1, RPS6KC1, SARAF, SARM1, SCCPDH, SFSWAP, SHOC2, SLC29A1, SLC44A2, SNRPD3, SNX12, SOAT1, SPAG7, SRSF7, SYNJ2, TCIRG1, TEAD3, THOC7, TIMM13, TMEM245, TOM1L1, TOX4, TPRN, TRAPPC10, TRMT10A, TSC2, TTC17, TTC39B, TTR, TUBB1, TXNDC12, USE1, UTP4, WWC1, XPNPEP3, XRCC4, ZNF609, ZNHIT6

Column: ab-250962-Supplementary-5.pdf-21-EIPR1
Genes (178): ABL2, ADGRG6, ADI1, AKAP17A, AMBRA1, AMDHD2, AP2S1, APOD, ARFIP2, ARPC3, ATXN3, BCAT2, CACNA2D1, CAMKK1, CARD6, CBX8, CDYL, CERS2, CHMP3, CHSY1, CLEC3B, CNPY4, COG8, COMMD10, COPZ1, CTDP1, CTDSPL2, DCK, DCLK1, DENND5A, DHRS11, DPH2, DPP7, DYNLL1, EFNB1, ENPP4, F13B, FAS, FBLN2, FBXL8, FCSK, FHL3, FKBP11, FOXK2, GCDH, GKAP1, GLT8D1, GSTM5, GSTZ1, H1-0, H2AX, HAUS2, HGFAC, IAH1, IGFBP2, IKBKG, INTS6, INTS7, INTS8, ISOC2, KLHL11, KLKB1, KMO, LAMP1, LAMTOR2, LENG8, LIPG, LRRC41, LRSAM1, LSM4, LSS, LXN, MBD3, MED8, MFAP1, MGA, MGAT2, MICU2, MLKL, MOB3A, MRPL10, MRPL28, MRPL4, MRPS10, MRPS16, MRPS18B, MRPS23, MRPS25, MRPS35, MTFR1L, MTMR10, MTMR12, MVB12A, MYH1, NAA30, NDUFB4, NDUFB5, NDUFB7, NDUFS8, NECAP1, NELFCD, NKRF, NOL11, NPM3, NPTN, NRP2, NT5C, NT5DC3, NUDCD2, NUDT4, NUP37, PCNT, PDCD2L, PDE4DIP, PEX19, PHC2, PHF5A, PHKG2, PIK3CA, PKD2, PLA2G15, PLEKHM2, POLR3E, PQBP1, PRCP, PRKAB2, PRKD2, PTDSS1, PTGR2, PXK, RAB27A, RAB33B, RCC1L, REPIN1, RGN, RPA3, RPF1, RPL11, RRAGA, RXRB, SAMD4B, SCAMP1, SESTD1, SIPA1, SLC25A22, SLC7A6OS, SMARCD1, SMG9, SMOC1, SNX16, STAP2, STX18, SUOX, TAOK2, TBC1D22A, TBC1D2B, TDP1, TECR, TFDP1, TIMP3, TINAGL1, TK1, TMCC3, TMEM120A, TMEM131, TNRC6A, TPBG, TRAPPC5, TRIR, TRMT11, UBLCP1, USP3, UXS1, VPS51, WDR46, YEATS2, ZFYVE9, ZNF318

Column: ab-250962-Supplementary-5.pdf-22-SECISBP2L
Genes (178): ABCB6, ABL1, ACSF3, ADO, AGPAT1, AKAP10, ALKBH5, ANGEL2, ARAP3, ARGLU1, ARHGEF10, ARRB2, ATOX1, ATP1B3, ATP5ME, ATRN, B4GALT7, BBX, BDH2, BEND3, BGN, BNIP1, CCDC12, CCDC134, CCDC137, CCDC43, CD81, CD9, CDC37L1, CDCA2, CDCA8, CDH1, CDK14, CDK5RAP2, CEP192, COX15, COX6B1, CRBN, DCN, DDHD1, DDT, DDX49, DGCR8, DNAAF10, DOK1, DSN1, DUSP12, DYM, EED, EHHADH, ELP4, EML2, EPHB4, ERGIC2, EXOC6, FDXR, FGA, FHIP1B, FHIP2A, FUT4, GET4, GMDS, GPSM2, GSTT1, GTF3C4, H6PD, HAUS4, HDHD3, HMGCL, HSD17B11, IDI1, IFI35, IFT140, IL1RN, IL6ST, KATNB1, KCNAB2, KHNYN, KTI12, LDLRAP1, LEO1, LIG4, LSM12, LTV1, LZIC, MAGT1, MAP3K2, MARCKSL1, MBD1, MECR, MINPP1, MMAA, MRPL22, MRPS34, MT-ND5, MTRF1, NADK2, NCBP3, NDUFAF4, NDUFB6, NDUFS4, NDUFS7, NFIC, NFXL1, NIT2, NME7, NOL8, NOP16, NSL1, ORC3, OS9, PCYOX1L, PDCD4, PIH1D1, PIK3R1, PLGRKT, PMM1, PODXL, POLR3C, PPAN, PSMF1, PSMG4, PTPRE, RAD51, RASSF4, RBCK1, RBM33, REL, RIC1, RNF126, RNF25, RPL29, RPL34, RPL35, RPL38, RPS28, RUFY2, SBF2, SCO1, SCYL3, SDCBP, SELENOF, SETDB1, SH3BGR, SH3PXD2A, SPG21, STX4, SURF4, TEAD1, TGM3, TOLLIP, TOR1B, TPST2, TRA2A, TRAF3IP2, TRAPPC3, TRAPPC4, TRIM24, TTYH2, UBE2C, UBL5, UBP1, UQCC2, USP1, USP13, UTP11, UTP18, VPS29, VTI1B, WBP4, WDR18, ZBTB7A, ZDHHC5, ZFAND2B, ZGPAT, ZKSCAN1, ZNF384, ZNF462

Column: ab-250962-Supplementary-5.pdf-23-NTAQ1
Genes (178): AATF, ADGRE5, AKT3, ANKRD13A, AP4E1, APAF1, APOO, ATG16L1, ATPAF2, B4GALT4, BCR, BECN1, C7, CCNK, CCNYL1, CDC42EP4, CDK17, CGGBP1, CMBL, CNOT7, CNRIP1, CORO1A, COX5A, CRABP2, CUTC, CYRIA, DCAF13, DCUN1D5, DECR1, DLG3, DNAJC19, DNAJC5, DTD1, DUSP3, ELF1, ELMO1, EMC3, EMILIN1, ENTPD5, ERI1, ETAA1, EVI5, FAM110B, FAM111B, FAM177A1, FBP1, FBXO4, FOXK1, GGPS1, GHDC, GK, GMIP, GTF2H4, GTF3C3, HDGFL3, HEBP2, HTRA2, ICAM1, IFRD1, INTS9, IRAK3, KHDC4, KRT19, KRT2, LAMTOR1, LAMTOR3, LIMS2, LIN7C, LOX, LPIN3, MACO1, MED6, METTL9, MGME1, MRPL19, MRPL41, MRPS6, MRTFB, MSI2, MT2A, MYADM, MYH7, NAB1, NCALD, NDUFAF6, NDUFS5, NKTR, NOB1, NOL9, NSD2, NUBP1, NUDT3, OARD1, PARP2, PDE3A, PHRF1, PHYH, PI4K2B, PIP5K1A, PNISR, POGZ, PPIF, PPP2R3A, PRAG1, PREPL, PRKG2, PRMT7, PRPF39, PTP4A2, RAB22A, RAB30, RAB3IP, RAB4A, RAB4B, RABGGTB, RAPGEF6, RBM19, RBMS1, REEP3, RMC1, RMND5A, RNASET2, RPL27A, RPL36, RPP40, RREB1, RSRC2, SAP30BP, SCPEP1, SEC61A2, SECISBP2, SENP3, SETD1A, SLC25A20, SLC4A2, SLC7A5, SLIRP, SMG7, SMPD1, SNRPB2, SNRPE, SPATA13, SPPL2A, SRCAP, SRP14, STAT2, SURF1, SYDE1, TAF7, TAF9, TBC1D5, TBL1X, TIMM29, TLE3, TMEM123, TMEM65, TRAFD1, TSC22D2, TSPYL1, TSSC4, TXNDC17, TXNRD2, UBAC1, UBAC2, UQCC1, VARS2, VEZF1, VLDLR, VMA22, VNN1, VPS8, WDR7, WLS, XXYLT1, ZFP36L2, ZNF148, ZNF207, ZNF592

Column: ab-250962-Supplementary-5.pdf-24-ZNF629
Genes (183): ACSL5, ANAPC4, ANKRD1, AP1S1, ARHGAP32, ARID4A, ARL2BP, ARPC5L, ASCC1, ASF1A, ASMTL, ATG9A, ATP5MG, ATP6AP1, ATR, B3GLCT, B4GALT1, C2CD5, CCDC90B, CCS, CD200, CDC20, CDC23, CDK16, CDS2, CEP170B, CEP85, CHD9, CHST14, COMMD2, COMMD7, CPPED1, CYLD, DHTKD1, DNAJB6, DNMBP, DOP1A, DYNC2I2, DYRK1A, EEF1A1, EMB, EPN2, ERAL1, ERH, EXD2, EXOSC3, EXT2, FBXO6, FGG, GALNT4, GBGT1, GEMIN8, GFER, GGA3, GIMAP8, GINS4, GOLPH3L, GOSR2, GPAT3, GPT2, GTF3C5, HAUS7, HDAC8, HIF1AN, HSD17B7, IGBP1, ISG20L2, ITM2B, JPH2, KCTD10, KIF16B, KIN, LARP6, LPCAT3, LRRC14, LRRN4CL, LYRM4, MAGED4, MAK16, MAN2A2, MAP2, MAX, MEAK7, MED14, MGRN1, MOB1B, MON1B, MPG, MRPL12, MRPL52, MRPS17, MTIF2, MTPN, MUL1, N4BP2, NAGPA, NDUFA2, NDUFAF1, NDUFC2, NFRKB, NID1, NSD3, NSMCE2, NUDT1, ODR4, ORC1, OSCP1, PALM, PALM3, PAPOLG, PAX8, PDZD11, PEX5, PEX6, PFDN1, PFDN5, PFKFB2, PHKB, PLA2G7, PLCG2, PLXNA2, POLB, POLE3, PRAF2, PRKD1, PSEN1, PTMS, PTPRS, PWWP3A, RCOR3, RGL2, RMDN2, RNPS1, RTF2, RTKN, SAV1, SCRN2, SEC11A, SGO2, SHF, SLC15A4, SLC2A1, SLC35B2, SLC4A7, SNIP1, SNRNP27, SNRPG, SNU13, SNX8, SORD, SPIRE1, SSH3, STARD7, STX17, STX6, SURF2, TACC2, TAPT1, TBC1D12, TDRD7, TMED1, TMEM126A, TMEM33, TMX4, TNS2, TPD52, TRABD, TRAPPC6B, TRMT61A, TSPAN13, UBB, UBE2Q1, ULK3, USP21, USP34, VPS26C, WDFY3, WDR76, WDR91, WWP2, ZFPL1, ZNF143, ZNHIT2

Column: ab-250962-Supplementary-5.pdf-25-LGMN
Genes (181): ABHD17B, ACAD8, ACOT4, ADAM9, ADIPOQ, AFG2B, AMOTL1, ANAPC2, ANKRD28, ANKS3, ANTXR2, AP5Z1, APOM, ATP23, AZI2, BANF1, BCKDK, C1GALT1, C2CD3, CCNT1, CD40, CDCA5, CEND1, CEP250, CHMP1B, CHST12, CHSY3, CLYBL, CMIP, CNNM4, COL8A1, COPS8, COXFA4, CSTB, CYB5B, CYB5R4, CYP27A1, CYTH1, DENND3, DIPK1A, DIS3L, DPCD, DYNLRB1, EDIL3, ELL, ENC1, ERF, EXOSC1, FAM151B, FAM185A, FBXO42, FBXO9, FCHSD2, FGB, GAPDHS, GATB, GATM, GGACT, HAX1, HOMER3, HYCC1, INPP5B, INTS2, ISCU, ITGB1BP1, JUN, KIAA1191, LAMC3, LATS1, LIN9, LLPH, LPCAT2, LRATD2, MAN2B1, MAPRE3, MCC, MED19, MGMT, MGST3, MIGA1, MMAB, MPHOSPH8, MRM3, MRPL32, MRPL43, MRPL49, MRPL51, MRPL58, MRPS2, MSTO1, MTIF3, MTM1, MTO1, MYO9A, NCSTN, NDUFA5, NDUFA6, NDUFB11, NFATC2IP, NGDN, NME6, NOCT, NUBP2, NUP42, OBI1, OPA3, ORC2, OSBPL10, PAM16, PDE6D, PIGG, PIK3R2, PLSCR3, PMS1, PNPLA8, PPTC7, PREX1, PRKAR1B, PRUNE2, PTCD1, PWP2, R3HDM1, RAB24, RAP2A, RAPGEF2, RB1, RBM23, RBSN, RELB, RIOK3, RNASEH2C, RP2, RPL22L1, RPS25, RRM2B, RSRC1, RTN4IP1, RWDD1, S100A16, S100A2, SDC4, SEC14L2, SF3B6, SLC39A14, SMG8, SPTY2D1, SSH1, SUFU, SYPL1, TAF6L, TARBP1, TBC1D17, TBCEL, TEP1, THNSL1, TIMM17A, TIMM17B, TMEM106B, TMEM201, TNFAIP3, TNFAIP8, TOMM22, TPST1, TRAF6, TRPS1, TSPAN6, TTC21B, TTC9, UBE2H, UBR3, UQCRQ, UTP15, VMP1, WDTC1, YAF2, YEATS4, ZFP36L1, ZFYVE26, ZMIZ1, ZNF385B, ZNRF2

Column: ab-250962-Supplementary-5.pdf-26-BRAF
Genes (176): AAMDC, ABHD2, ACSS2, ACTR8, ACYP1, ADD2, AFTPH, AGFG2, AP4B1, APTX, ATAD5, ATG7, ATP6V1F, B2M, B3GAT3, BCL10, CASP9, CD151, CHD7, CHEK1, CHMP4C, CHURC1, CIAO3, CIRBP, CMSS1, CPSF4, CRP, CUEDC2, DARS2, DCAKD, DCP1B, DCTN6, DDX28, DEGS1, DHDH, DIP2C, DNAJC17, DNAJC25, DRAP1, DSC3, DTD2, DTX3L, DVL1, DYNLL2, EDRF1, EIF2AK3, ELF2, EMC4, EXTL3, FASTKD2, FIBP, FOXO3, FOXP1, FPGT, FZD6, GAR1, GATD1, GLMP, GOLGA1, GPR108, GRK6, H2AC18, HACE1, HAUS1, HGH1, HMGN5, HSDL1, IFT122, IQSEC2, KATNAL1, KIF3C, KMT2D, LIPA, LSM8, LTF, MAEA, MAN2C1, MBD4, MBNL2, MEN1, METTL26, MGLL, MIS12, MTFMT, MTR, NDUFA12, NEU1, NFYC, NME3, NMNAT1, NSMCE3, NUDT9, OCIAD2, OLR1, PARD6B, PARL, PCBP4, PDF, PEF1, PEX11B, PHF8, PIK3AP1, PJA1, PLEKHF1, PLEKHG1, PLSCR2, PLXNB1, POGLUT3, POLE, POU2F1, PRXL2B, PTEN, PTGS1, PTP4A1, PTTG1IP, PUS10, RAB43, RABL3, RANBP10, RBM34, RBM42, REEP4, RETREG2, RFFL, RFK, RPP14, RPP38, RPTOR, RYBP, SACK1D, SCHIP1, SCO2, SEC11C, SELENOO, SFXN2, SHROOM3, SHROOM4, SIRAL2, SLC30A5, SLX9, SMARCAL1, SMPD2, SP3, SRA1, SRP9, SUMF2, TDRD3, TENT4B, TGS1, TIMM23, TIMP2, TMA7, TMEM109, TMEM14C, TMEM160, TP53RK, TPD52L1, TRAPPC13, TREX1, TRMU, TTC9C, TULP3, TWSG1, UBE2D2, UBE2F, UBE2G1, UBL4A, UBL7, USP11, USP40, UTP23, VKORC1L1, VRK2, WRNIP1, WTAP, ZDHHC6

Column: ab-250962-Supplementary-5.pdf-27-HCK
Genes (172): ACP2, ALKBH8, ANGPTL2, ARAF, ARHGAP6, ARHGEF18, ARID2, BCLAF3, BRCC3, BRMS1, C2CD2, CA1, CADM3, CARD11, CCDC51, CCDC59, CCM2, CCNH, CFAP20, CHMP1A, CHRAC1, COA1, CSNK1G3, CYP3A4, DECR2, DEPDC1B, DHX33, DIP2A, DMAC2, DSCC1, DUS2, DUSP23, DVL3, EARS2, ECI1, ECSIT, ELP6, EMC7, ENY2, ERBB2, ETNK1, EYA3, FBXW8, FGD1, FIS1, FRMD8, FTSJ1, GHITM, GLTP, GORASP1, GPAT4, GPN1, GSTA4, GXYLT1, GYG1, H2AZ1, HERC5, HID1, HINT2, HIRIP3, HMGA2, HPS6, HSF1, IGHMBP2, INO80, IQSEC1, JAK2, KCTD5, KIF7, L3MBTL2, LBP, LGALS9, MARCHF11, MIER1, MLF2, MRPL20, MRPS28, MRPS6, MSANTD2, NAA40, NEDD9, NENF, NEO1, NFKBIB, NPAT, NRDE2, NUDT16, NXT2, OGFOD3, ORC5, PACC1, PAK1IP1, PAN2, PARP16, PARP9, PDGFC, PECR, PFDN4, PGGT1B, PGM2L1, PGM5, PIMREG, PISD, PJA2, PLXNA3, POLG, PPM1H, PRKCQ, PTER, PYROXD1, QSER1, RBM7, RBPJ, RGP1, RHPN2, RPS26, RPS6KB2, SCAMP2, SEC14L1, SH3BP5L, SIL1, SLC16A3, SLC27A4, SLC30A9, SLC39A6, SLC6A17, SLC7A1, SMYD5, SNRPD1, SNUPN, SNX7, SP1, SPOUT1, SPRYD4, STEEP1, SYVN1, TAF5, TARBP2, TEFM, TERF1, TFCP2, TGFBRAP1, THG1L, TICAM2, TIMM21, TIMP1, TMA16, TMCO1, TMEM11, TPPP, TPRKB, TTI1, TXNDC15, TXNL4A, UBASH3B, USP22, VPS37A, VTI1A, WFS1, WRAP53, WWTR1, YIPF1, ZBTB11, ZBTB38, ZBTB40, ZC3HAV1L, ZFAND1, ZFAND3, ZMYM3, ZNF277, ZNF644, ZYG11B

Column: ab-250962-Supplementary-5.pdf-28-YIPF3
Genes (177): AAGAB, ACOT13, ACP6, ADISSP, ANKIB1, ANO1, AP1S2, APBB1, ARHGAP10, ARL14EP, ARL6IP1, ARL6IP4, ASF1B, ATF2, BABAM1, BAK1, BARD1, BRI3BP, BUD23, CARS2, CASP7, CCNDBP1, CDH11, CDIPT, CDKAL1, CDKN2A, CEP350, CEP44, CHKA, CHML, CLEC16A, CLPP, CNOT6L, CPEB4, CREG1, CWC25, DDX11, DKK2, DVL2, ELP5, FADS3, FBXL18, FBXO21, FBXO22, FCGRT, FSD1, GATA4, GCSH, GEMIN6, GEN1, GLRX5, GNB1L, GOLT1B, GTF3C2, HDHD5, HMG20B, HUS1, IBA57, IFI30, IFIT1, IFNAR1, IFT56, IGF2BP1, INTS10, IP6K1, ISCA1, ISCA2, ITPRIPL2, JAM2, JMJD1C, KAT2A, KEAP1, KIAA0319L, KLF16, LAD1, LAMB3, LENG1, LONP2, LRRC8D, LYSMD1, MAFG, MALT1, MAP3K21, MAP3K3, MAPDA, MAPK8IP3, MARCHF5, MARS2, MED13, MKRN2, MLST8, MPC2, MPHOSPH6, MRPL16, MRPS12, MTF2, MTMR3, NAA20, NDUFAF2, NEURL4, NOL7, NOSTRIN, NRG1, NUAK1, NUDT12, OSTM1, PCIF1, PDE4D, PDE8A, PDK2, PDP1, PDZD8, PHKA1, PIP4P1, PITPNM1, PLEKHA1, PLEKHG5, PLXNA1, POMGNT1, PPHLN1, PPP1R14C, PPP1R3D, PRPF38A, PTBP2, PTPMT1, PUS7L, QPCTL, RALBP1, RASSF8, RBMS2, RER1, RILPL2, RIPK3, RPL7L1, RPUSD4, RRP15, S100A13, SCLY, SGPP1, SIKE1, SLC25A46, SNRPC, SOS2, SPIN1, SPP1, SYNJ2BP, SZRD1, TASOR2, TAX1BP3, TBC1D2, TBC1D24, TBC1D25, TDP2, TGFB1, TIMM9, TMEM59, TMEM63B, TPRG1L, TRIM16, TRIM32, TSLIG3C, TXNIP, UBE2R2, UBR2, UQCRH, UVRAG, VAMP8, WASHC3, WDR4, WDR53, WDR73, YTHDF1, ZCCHC17, ZEB1, ZNF428, ZNF687, ZNF703

Column: ab-250962-Supplementary-5.pdf-29-KDM5A
Genes (178): ABCA1, ABCC3, ABCD1, ABHD13, ABHD6, ACBD6, ACTR5, ADGRG1, AFG1L, ALG6, APPBP2, ARL6IP6, ATF7, BACH1, BLOC1S3, BNIP2, BRD1, BRD7, BRD8, BRPF3, C5, CAAP1, CARD19, CARHSP1, CCND1, CDC25C, CDC34, CDC42EP2, CDCA3, CDK19, CERS5, CHCHD1, CHMP6, CIAO2A, CKM, CLCN5, CLPTM1L, CMC1, CNOT8, COMMD3, COQ9, CPNE8, CREB3L1, DDX55, DERL1, DGKZ, DGUOK, DNAJC21, DOCK4, DSC2, DSE, DTNBP1, DUS4L, EMC10, ERI3, FAM120B, FAM234B, FBXO28, FNTB, FYTTD1, GCH1, GGTA1, GID4, GOLGA7, GPAA1, GRAMD4, GSDMD, GSE1, HMGA1, HSCB, HSPB6, IFFO2, INHBA, JADE1, KANSL3, KCTD3, KDM4A, KIF18A, KIF21A, KLHL7, LOXL4, LPIN2, LTBP4, MAFF, MAGI1, MAIP1, MAPKAP1, MBOAT1, MEAF6, MED13L, MED25, MEF2D, MIMS1, MINDY3, MITD1, MLLT11, MON1A, MRPS21, MTHFS, MTMR14, NAB2, NCR3LG1, NCS1, NDFIP2, NDRG2, NDUFAF3, NEK1, NFU1, NHSL2, NOVA2, NQO2, NSMCE4A, NSUN4, OVCA2, PATJ, PCOLCE, PIAS1, PKP4, PLD1, POLR2K, POLR3F, POP7, PRDM2, PRORP, PROS1, PRR12, PRR14, PSMC3IP, PUS3, RAB20, RAD54L2, RCAN1, RENBP, RIOX1, RND3, RTN3, SCAMP4, SELENOM, SELENOS, SERGEF, SF3B4, SFR1, SH3RF1, SKA2, SLC35A4, SLC43A2, SLC5A6, SMAP2, SMYD2, SNX11, SNX29, SPDL1, SPRYD7, SQLE, STX8, STXBP4, SULT1A1, TADA3, TAF4, TAPBPL, TBCK, TELO2, THTPA, THY1, TMEM259, TMPPE, TTC7A, UBE2G2, UBE2T, UCK2, USF1, WDR19, WDR54, WDR6, WDR75, ZDHHC13, ZDHHC20, ZNF579

Column: ab-250962-Supplementary-5.pdf-30-CCDC8
Genes (176): AADAT, ABCB10, ADAM19, ADAMTS16, AGL, AJUBA, AKT1S1, ALG5, AMFR, AMPD3, ARHGAP27, ARID3A, ASAP2, ASXL2, ATG13, ATP11B, ATP7B, BMI1, BOLA3, BORCS6, CALCOCO2, CANT1, CBLL1, CBX4, CCDC82, CCDC85C, CD82, CDC7, CEMIP, CENPN, CENPV, CLSTN1, CNST, COX10, COX7A2L, CRLF3, CTSF, CXCL6, CYP7B1, DAP, DHCR7, DHDDS, DIPK2A, DPH1, DR1, DUS1L, DYNC2LI1, EAF1, ECE1, EML1, EREG, ERN1, ESS2, EXT1, EXTL2, FASTKD5, FBXL20, FDX1, FKRP, FLRT2, FOSL1, FOXRED1, FSTL3, FZD1, GABARAP, GAS2L1, GEM, GGCX, GGNBP2, GLIPR1, GLRX, GLRX2, GNB5, GNPTG, GPX3, GRAMD2B, GTF2H3, HACL1, IFRD2, IFT74, IMP3, IMP4, ITPKC, KDM1B, KDM6A, KIAA0586, KNSTRN, KYAT1, L3MBTL3, LARP1B, LDAH, LGALS8, LIAS, LIMD2, LSM6, METTL14, MIGA2, MIOS, MIS18BP1, MMGT1, MND1, MOB2, MPDU1, MPZL1, MRPL27, MRPL42, MRPL57, MTARC2, MTRF1L, NAT1, NCK2, NFIX, NKAP, NKIRAS2, OCLN, OXSM, PANK3, PEX16, PHF19, PIGW, PLEKHH2, PLPP2, PLVAP, POLR3D, PTPN21, PTPRA, RASA3, RCHY1, RETREG1, RHBDF2, RNF14, RNF169, RPP25L, SCARB1, SEC61B, SELENOI, SELENOT, SENP1, SERINC1, SERPINA7, SLC2A3, SLC35F6, SLC38A1, SLC6A6, SMIM12, SNTA1, SOX4, SPCS3, SPNS1, STYX, SUMF1, TAF6, TGFB2, THBS2, THEM4, TIPE1, TMEM181, TMEM230, TMEM63A, TMEM87B, TNIP1, TONSL, TRAM1, TRIM68, TUSC2, UBXN2B, USP36, VAV3, WDR13, WDR41, WIPI2, WWC3, YBEY, YIPF6, YPEL5, ZNF407

Column: ab-250962-Supplementary-5.pdf-31-SH2B1
Genes (181): ABT1, AGA, ALG2, ALKBH3, ANKRD52, APOBEC3F, ATAT1, ATP5MF, ATXN1, BBS1, BTBD10, BUD13, CA4, CAV2, CBX2, CD247, CDAN1, CDCA7L, CDK8, CDKN2A, CENPK, CEP78, CERS6, CFAP410, CHD1L, CLMP, COA3, COA4, COIL, COL14A1, COQ3, COQ5, CPTP, CST3, CTU1, CUL9, CYB5A, CYP4F8, DALRD3, DCTN5, DCTPP1, DENND5B, DNAJB14, DNAJC15, DPH6, DUSP11, DYNLT1, ECI2, ELMOD2, ENTPD4, EPC1, EVI5L, FABP4, FAM107B, FAM241A, FAM76A, FAM76B, FES, FKBP14, FLYWCH2, FOXJ2, FZR1, GABARAPL1, GCFC2, GEMIN2, GLUL, GMEB2, GPATCH11, GPC6, HABP2, HJURP, HMG20A, HMGN4, HOOK2, IFT43, IFT70A, ISG20, JADE2, KDSR, KIAA0930, KLF5, KLHL13, KRT76, KSR1, L2HGDH, LEF1, LIMK2, LMBRD2, LNX2, LRRC42, LYPLAL1, MAP1LC3A, MAP2K7, MARVELD2, MAU2, MBLAC1, METTL17, MLLT6, MMRN1, MRPL21, MRPL53, MSLN, MTNAP1, MZT2B, NCAPG2, NCAPH2, NCKIPSD, NDEL1, NDOR1, NFATC3, NFIL3, NIT1, NOPCHAP1, NOTCH1, NUDT16L1, NUDT2, OTUD5, OTUD6B, PEX7, PHC3, PHF23, PIP5K1C, PMF1, POLE2, PPP1R11, PRKCE, PRKX, PRR11, PSMB9, PTPN9, PUSL1, RAB40C, RBMX2, RECQL5, RIC8B, RIN2, RPE, RPRD1A, RRN3, SCD5, SENP6, SF3B5, SFRP2, SGF29, SHARPIN, SIAE, SKA1, SLC25A40, SLC31A1, SLC38A9, SNF8, SNX15, SOD3, SPINDOC, SSR3, STARD5, STEAP2, SZT2, TCP11L1, THAP12, THBD, TIMELESS, TMBIM6, TMED5, TMEM41B, TMOD2, TNFSF15, TPCN2, TRIM2, TSPAN31, TTC39C, TTI2, TUBGCP5, TUSC3, UBE2J2, VEGFC, WDR74, WHR1, YRDC, ZCCHC3, ZFYVE19

Column: ab-250962-Supplementary-5.pdf-32-LBHD1
Genes (186): ABCD4, ABHD14A, ABRACL, AGAP3, AK6, ALG12, ANKRD46, APLF, ARFRP1, ASH1L, ATP11C, ATP9B, ATRIP, ATXN7, BAP1, BAZ2A, BCL7B, BET1L, BIRC5, CACUL1, CCDC32, CD59, CDA, CDK2AP1, CDYL2, CENPH, CENPI, CENPS, CFAP97, CHPF2, CIAO2B, CLDND1, CLSPN, COMMD8, CRIPT, CSKMT, CST6, CTSS, CUTA, DAD1, DAPK1, DGKE, DHX40, EDEM2, EFR3A, ELOVL1, FMC1, FXYD5, GATA6, GDPGP1, GET1, GGH, GINS1, GINS3, GLB1L, GTF2H2, GULP1, HERPUD1, ICE2, IFT80, IFT81, IGFBP4, IMPACT, INO80C, IREB2, IRF9, JMY, KBTBD2, KDM3A, KLHDC2, KMT2C, KNOP1, KRT73, LCMT1, LDB1, LETMD1, LGALSL, LHFPL2, LMAN2L, LSM7, MCPH1, MCRS1, MDFIC, MED18, MMADHC, MPND, MPV17, MRGBP, MRPL54, MRPS33, MTSS2, MYCBP, MYRF, NANP, NCOA1, NCOA2, NDST1, NECTIN3, NFATC1, NFYB, NPR3, NR2C2, NRM, NUDT15, OMA1, OSGEPL1, PARP8, PEDS1, PEX3, PGAP1, PHACTR2, PHIP, PIK3C2B, PINX1, POLL, POLR1H, PPCDC, PPFIA3, PPP2R5B, PRELP, PRKG1, PRMT6, PROCR, PROSER2, PRPF18, PRXL2A, PTS, PTTG1, RAB28, RAD51AP1, RASSF5, RDH10, RDH14, RFLNB, RFXAP, RHOQ, RNASEH1, RNF10, ROR1, SAP30, SCAI, SCEL, SH3BP2, SHB, SIN3B, SIRT6, SLC25A35, SLC26A6, SMDT1, SMG5, SPG11, SSH2, ST7, SUPT4H1, TAF11, TAF8, TBC1D20, TFB2M, TFE3, TIMM22, TMEM128, TMEM132A, TMEM168, TMEM222, TMEM223, TMEM9B, TOP3A, TOR4A, TRAF1, TRAF7, TRIM4, TRMO, TRNAU1AP, TRPV2, TSLIG1, TVP23B, UBE2B, UBE2Q2, VANGL1, WDR83, WEE1, ZCCHC9, ZFTRAF1, ZNF280C, ZNF333, ZNF706

Column: ab-250962-Supplementary-5.pdf-33-GPR89A
Genes (178): AGPAT5, AKAP6, ALG3, AMMECR1L, AMOTL2, ANKS6, APBB1IP, ARHGAP11A, ARHGEF11, ARHGEF28, ATG4C, ATP5F1D, ATP8B1, BLOC1S1, BLOC1S6, BRAT1, C9, CCNT2, CCSER2, CDR2, CEPT1, CFAP300, CHCHD2, CLASRP, CMTM7, COP1, COX16, CPB2, CRPPA, CRTC1, CTNNAL1, CXXC1, DAAM1, DAGLB, DCP2, DCXR, DERPC, DESI2, DHCR24, DKK3, DMD, DNAJB9, DPH7, DPY19L3, DTWD1, DXO, EEIG2, ENPP1, F3, FAM193B, FAM8A1, FAU, FGD4, FGFR1, FIRRM, FRA10AC1, FUNDC2, FXYD6, GBA2, GID8, GSTCD, GTPBP2, GTPBP8, HCFC2, HDAC5, HOMER2, HOXA5, HOXB4, HPS3, ING5, INSR, INTS11, ITIH1, JADE3, JAGN1, KAT5, KDM5B, KIF18B, LAMTOR5, LARGE1, LDAF1, LSR, LZTR1, MANEA, MBL2, MCL1, MDK, MED20, MED22, METAP1D, MEX3D, MGAT5, MKNK1, MRPL18, MRPS14, MTRR, MYBL2, N4BP1, NABP2, NDUFB3, NFKBIA, NIN, NPR2, NR2C2AP, NT5E, NUDT7, OSTC, PALD1, PARS2, PASK, PAXIP1, PBX2, PCDHB15, PCGF6, PDCD2, PDSS1, PGS1, PIAS2, PIGM, PLEKHA6, PLP2, PLTP, POLK, POLR2I, POLR3H, POP5, PPP1R14A, PPP1R37, PTPN18, R3HCC1, RABAC1, RABL2B, RAD9A, RCSD1, RETSAT, RGS10, RMP64, RNASEL, RUSF1, SLC17A5, SLC25A17, SLC25A21, SLC39A8, SLC7A2, SMCR8, SMUG1, SNX14, SOX6, SUDS3, TACSTD2, TBC1D1, TC2N, TFB1M, TGFBR1, THUMPD2, TMEM126B, TMEM186, TMEM70, TRAPPC2L, TSC22D1, TTYH3, TUSC1, UBE2E1, UBE2E3, UIMC1, USP32, UXT, VAMP5, VKORC1, VMA12, VPS13B, VWA1, WDFY2, YIPF5, ZBTB14, ZEB2, ZHX3, ZNF280D

Column: ab-250962-Supplementary-5.pdf-34-DIABLO
Genes (180): ACACB, ADAM12, ADAMTSL4, ADAT3, ADIPOR1, ADPRM, AGPAT2, AHI1, ALG8, ANAPC10, ANGPTL4, ANKH, ANTXR1, AP5M1, APOA2, ATP5PF, AVL9, AXIN1, BACE2, BCORL1, BLOC1S5, BOLA1, BOLA2B, C1GALT1C1, C1QTNF3, CACHD1, CALML4, CASP8AP2, CASTOR2, CCDC97, CCNL1, CD19, CD47, CDC25B, CEBPB, CENPL, CENPQ, CEP152, CERCAM, CETN3, CHST3, CHTF8, CLCN7, CLDN1, CLIC5, COA6, COX11, CP, DLG5, DMAC2L, DNAJC16, DNAJC24, DNPH1, DPM3, E2F4, ESCO2, ETS1, ETV6, FABP4, FAM222B, FCHSD1, FDX2, FITM2, FMO5, FOXP4, FUCA2, GAB2, GINS2, GM2A, GMNN, GNG12, GPR180, GPRC5C, HAL, HOMER1, HTATIP2, ICOSLG, IFIH1, IFT54, IGF2, IGSF8, ILRUN, IRF5, ITFG1, KDELR1, LAMTOR4, LAPTM4A, LCLAT1, LIN37, MBIP, MCAM, MCUB, MIEN1, MRFAP1, MRPL55, MSRB3, MTERF3, MTSS1, MTURN, MYO19, NAPEPLD, NARF, NAV2, NCBP2AS2, NET1, NHP2, OGFRL1, PACRGL, PHF20L1, PHF21A, PIGU, PLPP1, PLXNC1, PNKD, POFUT4, POLG2, POLR2M, POMP, PRSS23, PTCD2, PYGO2, QPRT, RASSF1, RMND1, RNF121, RPUSD3, RRAD, RTTN, SAMD9, SCAP, SCAPER, SELENON, SFT2D3, SHROOM1, SIGMAR1, SLC20A1, SLC20A2, SLC30A7, SLC35B4, SLC36A1, SLC39A7, SMIM8, SNX24, SP110, SPINT2, SPMIP6, ST3GAL1, STAMBPL1, SYNE3, TANK, TCAF1, TDG, TIPIN, TMEM41A, TNK2, TOB2, TPGS2, TPK1, TRAK1, TRIT1, TSHZ3, TTC33, TTC38, TTC7B, UBA7, ULK1, UNC119, USP12, USP38, VAMP4, WDR37, WDR45, WDSUB1, ZBTB21, ZC3H12A, ZDHHC17, ZFY, ZMYND11, ZNF292, ZNF691

Column: ab-250962-Supplementary-5.pdf-35-HIVEP2
Genes (180): ABHD4, ACAP3, ADAMTS1, ADGRL2, AGGF1, AGPAT4, AHDC1, AKIRIN2, ALAS1, ALS2, AMD1, AP1AR, ARHGAP23, ARHGAP28, ARSI, ATF6, ATF6B, ATP6V0C, ATPSCKMT, BCOR, BIN3, BORCS5, BRIP1, BTBD2, C1D, CA3, CCDC102A, CCNY, CD5L, CDC26, CEBPD, CENPO, CENPT, CENPU, CHCHD4, CHFR, CIB1, CLCN6, CLOCK, CLP1, CNNM3, COX7C, CTDSPL, CYBC1, DCBLD1, DCUN1D3, DDA1, DDR2, DENND6A, DHX35, DNA2, DNAAF2, DONSON, DSTYK, EIF2AK1, ELOVL5, ELOVL7, EMX2, ENDOG, ERCC4, F11, F13A1, F7, F9, FAIM, FAM117B, FAM133B, FAM171A1, FANCE, FASTKD3, FERRY3, FEZ1, FEZ2, FGFR1OP2, FIG4, FOXJ3, GABPB1, GASK1B, GFOD1, GGT7, GLCCI1, GMEB1, HDAC10, HERPUD2, HIKESHI, IGF1R, ITPKB, JTB, KATNIP, KCTD18, KDM4C, LIPT1, LLGL2, LZTS1, MACIR, MAD2L1BP, MARCHF3, MECOM, MIEF1, MIER3, MIF, MPC1, MRPS24, MTG1, MTMR2, NDFIP1, NKPD1, NOS1AP, NRF1, OTULINL, P2RX4, PANK2, PDGFD, PDSS2, PIBF1, PLEKHG2, POC5, POLR1D, POT1, PPP1R13B, PPP1R35, PWWP2A, PWWP2B, RAD51B, RBIS, RBX1, REEP6, RELL1, RERE, RGCC, RHBDD1, RHBDF1, RHOD, RIOX2, RNF115, RSL24D1, RUSC2, RWDD4, SDHD, SERPINB9, SGK3, SH2D3C, SHPRH, SLC25A29, SLC9A6, SLC9B2, SMIM26, SNAP47, SNAPIN, SNX33, SOWAHC, SPRYD3, STARD10, STK11IP, STX16, SYF2, TGFBR2, TICAM1, TK2, TMEM134, TMEM67, TNKS, TP53I3, TRAPPC1, TRDMT1, TRPT1, TRUB2, TTC19, UNC5B, USP54, VMA21, WDR20, YIPF2, YOD1, ZBED8, ZBTB33, ZDHHC3, ZFAND6, ZNF106, ZNF24

Column: ab-250962-Supplementary-5.pdf-36-Unnamed_0
Genes (180): ADGRL3, ADNP2, ANKRD11, ARHGAP24, ARL13B, ARL5B, ATP5F1E, ATP5MJ, ATP8B2, ATXN1L, B3GALT6, BAD, BBS7, BCHE, BCL2L1, BCL7C, BLTP3A, BMPR2, CABIN1, CAMKK2, CBARP, CCDC28B, CCDC88B, CDC6, CDK5RAP1, CDSN, CEP104, CEP76, COQ10A, COQ6, COQ8B, COX14, CSDC2, CSGALNACT2, CSRP3, CXXC5, DAPL1, DCHS1, DEPDC1, DGKH, DHRS3, DLX2, DNAL4, DOCK8, EEF1AKMT1, EEPD1, EI24, ERCC5, ESRRA, FAAH, FADS1, FAM131B, FAM3A, FBXO5, FGD6, FLCN, FLVCR1, FNIP1, FRMD4A, FUOM, GARRE1, GDE1, GRAMD1B, HIRA, HOXC8, HYAL1, HYAL2, IFT57, IRAK1, IRF3, KANSL2, KDELR3, KDM2B, KLHL42, LRRC20, LYVE1, MAP3K11, MCM10, MIMS2, MOCS1, MOSPD1, MPPE1, MRAS, MT-ND1, MT-ND2, MT-ND4, MTFR2, MTRES1, MYO5C, NAA38, NADK, NBR1, NCOA6, NEK3, NGRN, NHS, NKAPD1, NOL12, NQO1, NRBP2, PEX11A, PHAF1, PHF11, PHLDB3, PHYHD1, PIAS4, PLCH1, PLEKHA7, PLEKHM1, POLR3K, POMK, PPT2, PRR5L, PRSS12, PSTK, PTOV1, PXDC1, RCCD1, RECK, RETREG3, REXO1, RFX7, RIT1, RMI2, RNF167, RNF216, RNFT1, RNPC3, RTN2, SAT2, SEC61G, SERPINB10, SETX, SHFL, SIMC1, SLC26A2, SLC27A1, SLC35C1, SLC35E1, SLC9D1, SLCO4A1, SNRPF, STIL, STK11, STX11, SVBP, TADA2B, TAF10, TCF3, TENT2, TEX30, TIMM10, TMEM131L, TNFRSF12A, TRAF3, TRMT44, TSEN2, TSPAN15, TSPAN18, TSPAN3, TSPAN9, TSPO, TTC28, TTF1, TTLL4, TXNL4B, UBE3B, UBN2, USP20, USP33, USP37, USP53, VPS72, WWOX, YIPF4, ZER1, ZFHX4, ZFP91, ZNF385A, ZNF668

Column: ab-250962-Supplementary-5.pdf-37-PLPP6
Genes (181): ABCC5, ABITRAM, ACD, ADCY5, ADCY9, AFF1, ALKBH1, ALMS1, ANKRD26, ANKRD40, AP3S2, APBA3, ARG1, ARHGAP26, ASB6, ATXN7L3, BCL3, BLTP1, BORA, C1S, CA5B, CCDC9B, CCHCR1, CCP110, CENPM, CENPP, CEP164, CEP70, CHIA, CRB2, DDR1, DEF6, DEF8, DEPDC7, DNAJC14, DOCK11, DPAGT1, DRC4, DROSHA, DTL, DUSP28, EML6, ESM1, ETV3, FANCG, FASTKD1, FAT4, FER, FRS2, GATC, GEMIN7, GPRIN3, GTF2A2, GTPBP3, HAPSTR1, HNF1B, HOGA1, IFT172, IGFBP5, IGFBP6, IL15RA, IL6, ING3, ING4, IPMK, IQCB1, JAG1, JAM3, JCAD, JRK, KBTBD6, KLHL20, LCOR, LMO4, LRWD1, LSM11, LYST, MANBAL, MBTPS1, MED30, MGAT4B, MRPL35, MT-CO1, MXI1, NCOA3, NEMP1, NFE2L1, NOP10, NR2C1, NRBF2, NSMCE1, NSUN6, OGN, ORAI2, ORAI3, PABIR2, PACS2, PAFAH2, PANK1, PCMTD2, PCP4L1, PFKFB3, PHLPP2, PLCB4, PLEKHA3, PLXND1, POLR2F, PRG4, PTPN5, PTPN6, PTPRJ, QPCT, R3HCC1L, R3HDM4, RAD1, RAD54L, RASSF7, RBM18, RIN3, RLF, RMI1, RNF5, ROGDI, RPS29, RTEL1, RUNX2, SAMTOR, SATB2, SCLT1, SEMA4C, SERPINA10, SGTB, SIDT2, SIPA1L2, SLC12A9, SLC23A2, SLC25A19, SLC25A30, SLC2A10, SLC7A6, SMYD4, SPATA2, SPATA2L, SPEG, SRD5A1, ST3GAL5, STEAP3, STN1, SYNM, SYT11, TAF12, TAF2, TAF3, TBX3, TCF4, THSD7A, TLCD3A, TM7SF3, TMEM184B, TMEM50A, TMEM68, TMUB1, TNFRSF1A, TPGS1, TRAPPC14, TRIM13, TRIM27, TRIM44, TROAP, TRPM7, TTPAL, TXNRD3, USP31, USP6NL, WDR24, ZBTB43, ZBTB7B, ZDHHC21, ZNF414, ZNF512B, ZRANB3

Column: ab-250962-Supplementary-5.pdf-38-CACFD1
Genes (18): ACOX2, CCDC14, CDH5, CEP112, FBXO33, LSM1, MTERF4, MTX3, PEX26, ROBO1, RSBN1L, SEC14L3, SFXN4, SLC7A11, TMEM184C, TNRC6C, ZDHHC7, ZNF771

Column: ab-250962-Supplementary-8.pdf-0-Gene_symbol
Genes (6): CDH1, CLDN1, ESR1, KRT8, NOX4, VLDLR

Column: ab-250962-Supplementary-8.pdf-1-Protein
Genes (15): ACTB, ANXA1, ANXA8, APOA1, CFAP20, CFAP300, CFAP36, CFAP97, CLDN1, KRT19, KRT8, PGRMC1, TPPP3, VDAC1, VDAC2
